Paper: PMC10172705
Gene lists read by software from the paper's tables and supplementary files (Rummagene). Names were converted to human gene symbols, whatever the organism studied; row order is not kept.

Column: mmc1.docx-0-Gene_name
Genes (11): BAX, BCL2, GAPDH, MYOD1, MYOG, PSMA6, PSMC1, PSMD13, PSMD3, UBFD1, USP14
